Paper: PMC13726419
Source: Rummagene, which extracts columns of genes from supplementary tables. Genes are given as human symbols even where the study used another organism, and not in the table's order.

Column: jciinsight-11-199771-s018.xlsx-Figure_4A-Unnamed_1
Genes (5): LIF, LIFR, LXN, OSM, OSMR
